Source: Rummagene, which extracts columns of genes from supplementary tables. Genes are given as human symbols even where the study used another organism, and not in the table's order.

Genes (2066): TMEM177, H1-5, PRDX4, SDR42E1, COPRS, METTL5, TGS1, PRMT3, RRAS2, TFPI2, HTRA1, MTDH, RPF2, TFDP1, FAM204A, HMOX2, TTC1, ATP6V0A2, H2BC21, TTC4, TRMT11, MRM3, TRIP13, EEF2KMT, GADD45GIP1, RBM34, ZNF823, TRMT112, TOE1, SLBP, OIP5, RRP8, GRAMD2B, RPL26L1, MIS12, PSMC3, POC5, LTV1, KYNU, GGH, GHITM, FYTTD1, MTBP, ANAPC1, CDC20, RAP1GDS1, MTLN, MND1, IFNGR1, PRNP, SHLD2, CENPM, PRPS2, CDKN2B, SCNM1, SLITRK6, RDH16, COA3, ZNF100, ATP5MK, ZDHHC4, TFB2M, ARSJ, RPL39, JMJD4, MAD2L2, PEF1, ANKRD2, ZWILCH, RPL35, KANSL2, CSE1L, CENPB, RBL1, BAG2, C1orf74, KIAA1586, MB21D2, HS6ST2, CDK2, URB2, JDP2, IDI1, ASNSD1, ADSL, SLAIN1, MBNL3, ASF1B, POLR3G, ERP27, ZNF256, RTN4IP1, HAUS2, H2BC12L, SLC39A8, LIG4, SSNA1, TEX30, PIMREG, KDM1A, TIMM44, GABRP, ERH, KPNA2, MRM1, H2BC9, MAP3K1, ZNF232, PGRMC1, CYRIB, FICD, EIF3I, DPF1, TIGAR, GLRX3, AP3M2, H2AC17, VBP1, TOMM40L, RPS27A, NUDT5, DIABLO, ZNF273, NUP54, NR2C2AP, RPL27, RIOX1, ATAD3A, ZNF143, RPN2, PSMD10, H2AC20, MRPL48, PSMA6, DCTPP1, TIMM17A, ORC6, EGFL7, DUS4L, ACSL4, CKS1B, PUM3, SMKR1, SRSF7, ATP5F1A, TUBB6, MLH1, TMEM147, RPS7, SRPK1, RPSA, RAD1, DKC1, NUSAP1, PSMA2, CDR2, ZNF492, PUS3, TPST1, TARS1, PSMC3IP, PSMD8, MPHOSPH6, UBAC1, CCNA2, GALNT18, PGP, TOMM5, TNFRSF12A, UQCRFS1, WDR75, RPL34, SSR3, CEBPZ, ZPR1, C8orf48, TCP1, CCDC43, ZNF184, SLIRP, NOL10, MORN2, RPS3A, SRPRB, GASK1B, B3GNT2, KIF14, NDUFAF2, TMEM14A, NDUFA6, LARP6, DOK7, CCDC167, IDH3A, SELENOW, IQCJ-SCHIP1, BNIP1, MRPL42, RHNO1, ADRM1, SAAL1, HSF2BP, AK1, GASK1A, RYK, ALG5, MEA1, PAFAH1B3, TEX10, SNTB1, CADM1, PEX3, DDX39A, INTS10, NOL11, PHB2, POLB, DDX47, SETD9, SOCS3, GAS2L3, MRPS12, PPT1, HYLS1, BATF, C1QBP, MMP9, CDC25C, RPS10, CLEC3A, TBCC, CLDN1, RDM1, KIF2C, CCNB1IP1, GAL, CLIP4, SNRPD2, CAV2, BEX5, GDI2, TIPIN, FASTKD3, ZNRD2, FAM133B, TIMM22, XRCC4, CCNC, SRA1, BCS1L, CDC25A, CBR1, USP18, TOP2A, ARMC1, DTD1, ARL6IP1, FBXO22, OBI1, PID1, LMNB1, H2AZ1, APRT, PTS, LRRC40, PHTF1, PPARG, PIGW, ZNF14, MRPL50, HMGN1, WDR5, PHF19, UGT1A6, TTK, LRP8, PDCD2, RANBP6, MRPL30, ZNF267, HAX1, MAK16, ADPRS, FKBP4, UBA3, MCOLN2, PACC1, GSS, DESI2, ELOB, FGFR1OP2, CENPQ, ADIPOR2, MAGT1, PLEK2, RAD51AP1, FAM111B, SLC39A1, BLOC1S2, NOP16, TMEM97, TMCC2, TMX2, TRMT6, SUCLA2, PRPS1, EIF3M, CDK5RAP1, SMN2, RPP40, MEST, GPAM, NAA38, FERRY3, RECK, H2BC13, TUBB2B, MRPS9, CCDC138, MBLAC1, DUSP6, MON1A, ZNF695, SSX2IP, CMSS1, MAFA, ABCE1, KATNAL1, SHCBP1, ARSB, COX16, UQCRQ, MCM8, PSMD6, GTF2F2, ANXA1, NDUFAF4, ZWINT, H3C2, KCNK2, DEK, ZNF30, FANCD2, ASRGL1, RFT1, CWF19L1, TSFM, NFKBIE, ITGAM, CHST7, PSMB5, POLR1E, SNRPG, CINP, CHST10, PYCR3, RCC1, CCNB2, RPS12, VDAC1, ATP5PD, SNRPB, FSCN1, TAFA5, CRK, KNL1, PTCH2, FAM169A, MRPS18A, COPS8, SDHD, TCF19, POLR1B, SLC52A2, SLC1A3, ETF1, POLR3K, H4C14, BRMS1, TMEM126A, RHOB, CHCHD3, MTA2, INPP4B, UTP23, ZNF48, ZC3H15, CENPI, POLR2F, ARHGDIB, PES1, DNM3, SHQ1, UFD1, NRBF2, C7orf25, NSL1, LSM5, PPP1R8, PSMG2, PGBD1, H4C3, RWDD4, EREG, IFRD1, GCLM, DBF4, SERTAD4, H3C6, TP63, BUB1, SURF2, HINT1, RTKN2, SRXN1, UCHL1, KRR1, FAF1, GLA, NLN, TMEM38B, EIF5A2, PDSS1, FAM216A, SEPTIN11, CFAP206, NOP56, LRRC8D, RAD51C, DDX49, H2BC18, FERMT2, STOX1, PIGU, H2AC14, PSMC4, YRDC, AEN, IAH1, POU3F2, GPRIN1, IPO11, DDX31, SLC16A14, KRT4, H3C4, AP1S2, MAPKAPK3, RHOC, NAXE, PSMD9, MRPS7, POMGNT2, YARS1, ZCCHC17, RARS1, RPL19, MRPL49, IMP3, ARHGDIG, MRPL15, HSD17B12, DSCC1, PSMD14, TALDO1, DUSP12, RAD18, TGIF2-RAB5IF, DUS2, SENP1, WDR83OS, TRIM16, RAI14, ACAT2, MRPL54, RAB32, PPCDC, DCK, ADGRA2, ANAPC10, LSM1, BEND3, RPN1, ROMO1, TSEN34, AMOTL2, RNF166, BEND6, CDCA2, ZC3H12C, H4C4, MISO1, UQCRH, HIGD1A, CCN1, OTUD6B, RPL17, RAB5IF, CARD19, SENP3, NDC1, CDH26, MSH6, NDUFA13, CYP51A1, POLR3F, MRPL39, RIOX2, CCDC28B, NDUFA5, PLK4, WDR76, DDX20, IFT46, MTHFD1L, H2BC17, SF3B6, PUF60, SGMS2, MCTS2, HROB, RPS14, AMD1, CYB5A, NOL7, TRIP6, EIF2S3B, RPS19, MNAT1, SPSB4, TPM3, VXN, GIPC1, XRCC2, LDHB, NDUFA1, RBM38, DCAF13, PVR, NDUFB3, NIFK, H2BC5, STAT4, SET, TIMM17B, FAU, MFSD2A, SMIM13, COCH, FSTL3, WNT10B, SMYD5, ZMAT5, CTSV, DNM1L, GCSH, WDR3, STIP1, DUSP14, MRPS24, ZNF93, THAP12, ASNS, CYCS, BUB1B, TIMM10, KLHL23, TMX1, BOLA2B, ESCO2, RCAN1, SGO1, TUBA1C, TK1, DPH2, AHSA1, LIN52, ZNF678, EIF2S2, SCFD2, ATP6V0B, NAA50, UFSP1, TOPBP1, AP2S1, TAP2, ECT2, PHETA2, GRPEL1, MRPL18, NCAPH2, POLR1C, CEP41, ACOT4, RPL21, B9D1, NDUFS5, FBXO45, CDCA3, METTL2B, PLEKHO2, PSMD1, TUBA1A, DYNLT2B, NBN, SERPINA3, PSMD11, TSEN2, GLB1L2, FASTKD2, TMEM223, EXOSC9, ZNF878, TUBA1B, BZW1, SUV39H2, UROS, FANCB, MMD, ATP5MC1, SLX9, SNRNP25, RPA3, PARD6A, ATF4, ITGA6, H2AC16, IFT25, SIX2, GPR180, MRPL51, RPUSD2, TMA16, CLCC1, ANXA2, AJUBA, C11orf98, H4C16, RAE1, DNMT3B, MARS2, STIL, EIF4E, C2CD4C, FBN2, B4GALT6, SIVA1, RNF138, POGK, ACTR3, CENPA, PGCKA1, PCDH17, TMEM107, LBR, MCM7, SLC25A10, DDX56, EIF4EBP1, PSME2, MRPL16, PRELID3B, ZNF200, VPS25, LSM6, FEN1, SKP2, NEIL3, RPL9, TGM2, TRIB3, DYNC2I2, NOP2, ZNF146, BIRC3, MRPS15, NME1-NME2, NFU1, DYNC1LI1, UQCR10, NDUFAF8, STON2, GPR37, EXOSC3, TOMM22, VRK1, BMP7, GOLT1B, M6PR, RHBDD3, PCID2, CENPK, SPC24, SAE1, FANCI, RIMS4, CDC42, MIIP, ARHGAP19, HSPA13, SLC3A2, PM20D2, LIN9, RABEPK, E2F6, PIGX, MYL6, H3C12, AKR1B10, CDV3, BEX3, H4C2, ZNF239, NDUFS3, DYRK4, TMEM250, STOML2, OSBPL6, MTCH2, SOCS6, WDR46, SOWAHB, CALML4, ADISSP, S100A9, LYPD1, CISD2, ICMT, TMEM216, FERMT1, EME1, SNRPC, UFM1, RNF114, ATPSCKMT, SLC25A13, PITHD1, SLF2, MRPL33, PIGK, TNFAIP8, FSAF1, CAMK1, ATP23, SLC25A32, MRPS18B, LAD1, PRMT1, SRSF3, CD320, LRR1, CALU, CD47, MSH2, POLE3, NDUFA12, LAGE3, STIMATE, RGS16, TGFB2, MICA, POLR2I, H3C15, PRELID1, MRPS11, CCN2, VMA21, ADA, CENPV, KIF15, NCS1, MAD2L1, TIMM8B, ZGRF1, NEK2, SAP30BP, RWDD2B, CYB5B, SDC2, NAA15, HMCN1, NOC3L, FDX1, GPR27, SACK1D, PCLAF, WDR77, ATG5, KTI12, OAZ1, DCLRE1A, RPL6, NPM3, CIAO2B, ARMC6, PRIM2, POLA1, DNAJC15, INTS8, BOLA2, TACO1, WDR74, TAF12, NDC80, MRPL40, NENF, NDUFV2, EEF1AKMT2, MRPL32, COX6B1, NUTF2, PLK2, PRMT5, MTERF3, NUBP2, INTS13, RSU1, ERCC6L, EPHA2, DNLZ, PSG9, HSPA4, GPSM2, PSMG3, CCT8, C11orf24, RRP36, HDAC9, NUP205, MYL12A, EIF5, KRT83, RPP25, ZNF680, KNSTRN, MELTF, CLPTM1L, MID1, MKX, MRPS16, CGAS, CENPL, R3HCC1, CDC123, RNGTT, CADM4, VOPP1, DSN1, CCNE1, MTFP1, ENTR1, ICAM3, RFC3, SAPCD2, PODXL2, ANAPC4, BCAS2, F3, ATP5F1E, STX2, HPS5, RPS17, TXNDC9, OXNAD1, ACSL3, TRAPPC2L, RRM1, UBL4A, IDE, SLC6A14, GRPEL2, PPID, DONSON, EEF1B2, TRAPPC4, POGLUT3, TOMM40, LCMT2, AASDHPPT, ACTL6A, DUSP23, RBX1, CEP57L1, POLR1H, POLE4, ATG101, SLC39A14, JKAMP, TADA1, HMGB1, BUD31, MOSPD1, ZNF138, APOO, SLC35E4, PLEKHO1, ZC3HC1, CSRP2, LMAN2L, GATC, ATG16L1, RPS29, PRKD3, CCNE2, CORO1A, CDK6, SINHCAF, MPDU1, MCM5, HEG1, NTHL1, H2AC21, SEC22A, H2AC7, PYCR1, MRPS10, ALG6, H3C3, MRPL17, UQCC4, CHEK1, KIFC3, TIGD3, LYPLA1, PFDN1, MYDGF, MRPL19, NUDCD1, CRISPLD2, ZNF547, FARSB, UTP20, RIDA, ECHS1, PSMC6, RP9, STRADB, COQ2, TPM1, ZUP1, CAMTA1, BRF2, GALNT1, BCL7C, H4C6, EXOSC2, PSMD13, KCNK15, BRIP1, PRC1, SS18L2, RPL39L, PRPSAP2, KPNB1, CUTC, SBDS, PDF, NABP2, PRKAR1B, FH, THAP11, H3C10, MED8, ATP5PB, TNPO1, DUS3L, KCNS3, ARMC8, ALDH1B1, RPL7L1, TDG, DEPDC1B, MACROH2A2, ZNF730, FUCA2, XRCC6, RPL37A, YARS2, MRPL9, NDUFAF6, LACTB, SLC25A11, THAP10, TMEM14B, ITGB3BP, CHCHD1, PALLD, PPP4R1, SNRPF, NUP37, CENPH, ANXA7, PSPH, CCNB1, PUS7, DAD1, ZDHHC6, DCUN1D5, COL5A1, NEDD1, PA2G4, IFT57, WNT4, CKS2, MSANTD3-TMEFF1, RPS15A, CBFB, MIOS, DBI, VCP, PET117, DOCK4, ILF2, LYPD6, TCIM, CTSH, DGCR6L, PLS1, PACRGL, ZNF711, ERI1, SPRTN, CHCHD2, COMMD8, COX11, DPM1, CENPU, MPHOSPH9, ALKBH4, GTF2A2, CCT7, GTF3C6, WDCP, TMED2, DIO1, EPHA4, CACYBP, ALDH1A3, GNAZ, H3-3B, FGD3, EIF3K, KRT13, UEVLD, LRRC42, PAQR4, LMNB2, ADRA2C, ACOX2, B4GALNT1, SOWAHA, PIH1D1, SOD1, GTF3A, UBB, COL4A6, ZDHHC14, RPL22L1, RGS10, FSD1, ATP5F1C, METTL6, ATAD2, GIN1, PELO, RPS23, LSG1, GALE, AURKB, ZNF714, TGDS, PTGES2, PHB1, RPS25, ARL4A, SCCPDH, POLR2G, FAABTP, RPS6KA4, PDGFA, TM7SF3, DNA2, WDR43, MALSU1, CCT5, STK26, CSF1, SERPINH1, SASS6, CNN2, DUS1L, PSMA1, FLNA, SEMA7A, MEX3D, DNAJC9, FOXI1, CENPW, DNAJA3, STARD7, H2BC3, DTYMK, H4C8, TVP23B, RWDD1, HSPA9, UBE2T, IL27RA, RAC3, TEDC2, CCDC51, SF3A3, E2F2, MSMO1, THOP1, SRFBP1, ZNF367, SLC25A21, CSPG5, UQCC3, FRMD3, MYEOV, TMEM47, TRMT10C, GUCY1A2, H3C7, RND3, TFAM, PNPT1, TSEN15, XRCC5, MPP3, BARD1, TIMM21, H1-3, CAV1, MMADHC, PNP, FUNDC2, SDHB, TRIAP1, SLC35G1, GNG4, TRA2B, SPC25, LAP3, KRT17, SLC35B1, UBE2S, CLGN, LYRM4, FARS2, HGH1, TPRKB, EBP, HPDL, LRRC59, DNAJB11, FTSJ1, DDX52, TLCD4, HNRNPC, UBE2C, TIMCC, MMS22L, RACGAP1, RRN3, CDC23, TMEM265, B3GLCT, KLHL5, ATAD1, CCDC68, RPS10-NUDT3, H2AC4, VEPH1, HSPA8, PAK6, NDUFB11, KMT5A, DDX21, MIX23, H2AC11, H1-2, DLGAP5, DIS3L, SLC25A19, DNAJC8, PPP4R2, CMC2, RBIS, AUNIP, PXMP2, COPS3, SLC12A8, CHAC2, PCSK6, PYURF, MELK, RAPGEF4, CLPB, LMCD1, MAP3K20, PSMB3, ACLY, ATP1B3, ODC1, RTRAF, AIMP2, MRGBP, FIRRM, ATP5F1B, TIMM50, BOP1, GART, KREMEN2, GRB14, CDH7, NDUFAF5, NDUFA9, BRCA1, PRPF4, RPS20, BUD13, RPRM, ASF1A, GSKIP, SNAP47, DRAP1, BTBD6, HAUS8, YAE1, PSMA7, FASTKD5, CSTF2, CTPS1, RANBP1, TAX1BP3, MRPL3, GTPBP4, CDCA7, ANXA8, POLR2K, NAE1, PPIA, UMPS, KBTBD11, PPIH, TAF4B, CREB3, SNX6, CCT4, COPS4, EMC8, CTSE, MASTL, PAQR3, MALT1, MARK1, ANXA3, GABPB1, CIAPIN1, NDUFB6, SELENOT, TNS3, C9orf40, CHLSN, MRPL57, FDXACB1, EHD1, ID1, NPM1, XPO4, CLTB, BMAL2, PLIN2, NEUROD2, FOXRED1, BAK1, IPO4, DHX9, NGRN, HRAS, MPZL1, HAUS6, RRP1B, CD36, RRP7A, PAK1IP1, NDUFB8, SHF, ZNF22, HLA-DRB1, TRUB1, ENTPD7, ETFA, B3GALNT1, FADS1, NT5C3B, NDUFB9, EDN1, RRP15, VDR, CYC1, MRPL36, DOLK, ORC1, ATP5MG, EEF1E1, CLCN4, CKLF, NFKBIA, TMEM126B, NDUFC1, H3C13, TXNL4A, NDUFC2, TSN, SSBP1, CHRNA5, POLA2, NLE1, NDUFAB1, PWWP3B, SHLD3, PSMG1, POP7, SLC25A12, COMMD1, MEX3A, TMEM237, MTHFD2, MCM3, KBTBD8, RPL24, EIPR1, TMSB10, COX7B, NAA10, AIRIM, FAS, ZNF684, RCN2, OGFOD1, HENMT1, MRPL14, MATR3, CNPY2, FARSA, PPIL1, XXYLT1, BSCL2, ASB9, BCAP29, SLC25A15, QRSL1, TEFM, DENND5B, EAF2, EXO1, COXFA4, GEMIN6, NT5C3A, FDX2, SLC5A6, NARS1, CCT6A, NETO2, NDUFS8, NIPA2, FAH, NSUN5, METTL9, MRPS22, SPRED1, MRPS17, CNOT7, RPL36A, RBP7, URM1, NCAPH, FAM81A, GPN3, HELLS, DUSP2, HARS1, ZNF473, BLM, C12orf75, PSMB4, GNG10, PINX1, EFEMP1, MAPKAP1, THOC3, SHC3, CEP78, GXYLT2, NUP58, ZMAT4, MCM10, SLC31A2, TXNDC5, KIF18A, CAPZA2, XK, SCFD1, ORC3, AURKA, ADAT2, ABCG2, PCGF6, PPP1R14B, AK2, ZNF124, DEGS1, ANLN, SCO2, EIF2B3, IMMP1L, EIF3G, PWP1, COMMD5, XTBD1, HOMER3, H2AC12, ISOC2, DHFR, NMU, RPP30, DLAT, POLQ, CRLS1, ZW10, DHRS3, JTB, PHF5A, ZNF566, ZNF724, POLR1G, DHX37, CDCA4, C12orf43, USP1, TIMM10B, RSRC1, QTRT2, PPA1, POLR2B, BTC, LGI2, TRAIP, RELB, GABBR2, FDPS, SNAPC5, STEEP1, ZNF92, QKI, S100A8, BOD1, CCDC134, SLC25A33, CCNF, RPL32, ITGB6, NUFIP1, NUP155, SPRY4, INIP, MCM2, SKIC8, MRPL58, GSTCD, PLRG1, VDAC3, METTL18, ASCC3, CHN1, PSMB6, H1-4, PDIA6, C8orf76, RNASEH2B, UBE2V2, TMSB4X, GNB1L, PCNA, CDKN3, PSMA5, CTU2, RPS6, KCNK5, CTNNAL1, FOXN2, PTPMT1, PSMA3, CDCA5, RIBC2, H4C1, MGAT2, RLIG1, CALM2, PAIP1, AVEN, IFRD2, COX5B, MRPS35, SELENOK, EYA2, BRIX1, C4orf46, XPOT, TARBP2, H2AC15, ATP5MF-PTCD1, ZNF35, SACS, GRWD1, NUP88, GALNT14, CDC6, GGCT, MCTS1, LMO4, VAPA, SLC16A1, PSMC2, MICOS13, UNG, HEATR3, MRPL55, SMYD2, TSPAN33, C5orf34, PDCD2L, MRPL38, BIN1, COA4, H2AC18, UTP15, B4GALT2, TNFAIP2, MAP6D1, POLE2, TMED1, NOC2L, APEH, RFWD3, MRPS28, ZBTB2, ANAPC5, CDH11, PLPP2, SNRNP40, PGAM5, BCCIP, CAP1, TPD52L1, FLRT3, LAMB1, SKA3, IARS1, SNRPE, BRCA2, ANAPC7, TMEM106C, TRIT1, OSGIN2, PARL, BTBD10, LYSMD2, PDCD5, FAIM, TTF2, NTAQ1, MRPS34, TTPA, RAD54B, DTL, GTF2H2, ADCY3, AGK, PPA2, DLC1, MRPL13, CBX3, H2AC19, ATP5PO, SLC25A17, EED, HSPA14, MRPL47, ZNF57, OVCA2, NOCT, ATP5MC3, AGA, LSM4, NDUFB7, IQCC, PRTFDC1, PRADC1, POP5, GINS2, H2BC11, CACHD1, HJURP, AGPAT5, HIKESHI, GTF2H3, HAT1, MAD2L1BP, CHCHD4, APTX, UTP18, MRPL23, NME1, PCMT1, LOXL3, GLRX2, EIF2S1, EMC4, RFC4, RNASEH2A, MBNL2, TLR2, CYREN, RPS19BP1, TMPO, GINS4, C8orf88, MRPS26, PBK, UQCC2, FIGNL1, POLR2C, SULF1, HMMR, DMAC1, E2F7, PAXX, CPAP, STK17B, GRHL3, EPHB2, TSLIG1, ATP5ME, CEP85, TXN, PPP4R4, P2RY2, CDC7, CCN5, GINS3, BTG3, TMEM139, HSD17B10, NDUFB5, HES6, ZNF613, PARPBP, GNAI3, ACOT1, PRDX1, E2F4, MRPS23, CD226, ZNF410, SRSF2, ITM2C, HAUS1, CCM2L, PSMD4, SPAG5, ZNF257, OSBPL9, UTP6, HMGB3, NFYB, SPR, ARPIN-AP3S2, ZIC5, ZNF620, ZNF732, MIS18A, KIF11, SEC61G, JPT1, RPL7, AKIP1, EXOSC8, NDUFS4, DHRSX, ZNF845, PPIB, GCAT, CDK1, TRAF2, METRN, KHK, DRG1, CADPS2, NIP7, NUDT1, DDX18, LARS2, ZNF443, CPNE2, RPLP0, H4C5, DKK1, CD83, PYGL, UCHL3, WDHD1, ATRAID, RBBP8, CDK2AP1, MAPK12, CIAO2A, RDH11, RPS27L, KATNBL1, TAP1, BCAT1, SCO1, TRAF3, AK6, DHRS2, TSPAN4, DHX15, VDAC2, ITGAE, SUCLG1, ALYREF, NARS2, GEMIN5, ACTG2, DEPDC1, POMP, FJX1, EXOSC5, MED6, CPSF3, TTC27, ABCF2, NT5E, FBXO5, MRPL27, ZFTA, MRPL20, BID, SRSF1, PMEPA1, DNAJA2, MAGOHB, ZNF530, DMRTA1, EMG1, CDK4, PNO1, NAT1, BIRC5, TSPAN3, BAD, ZNF365, TUBG1, NUP35, ZFAND2A, H3C14, MRPL35, NACC2, TUBB2A, AREG, POLD2, PFDN4, PTTG1, IDH3B, RFC5, PWP2, SEC13, TMEM70, CDC42EP3, AFG3L2, TAF11, NDUFB2, LSM2, UTP11, PTPN2, PANK1, NUDT15, SPHK1, TEAD4, H3C1, TCEA1, UBXN8, MRS2, NEDD8, HYAL2, MED21, FANCM, MRPL52, CA12, SLC46A1, PSMA4, GLO1, NCAPG, GPN1, H2AC8, CEBPG, HSPE1, ACTB, RPS26, POLR1F, SRP19, DDIAS, RAN, CEP55, PLGRKT, COA7, METTL2A, DENR, E2F1, EXOSC4, RNASEH1, H2BC12, NTN4, ENC1, POMT1, TUBB3, HSPA12A, BORA, C8orf33, TMA7, GEN1, GTF2E2, PGAM1, HACD1, TUBD1, ZNF485, TAGLN, SLC16A9, EIF6, THOC7, ZNF195, COX8A, ZCCHC10, ZNF544, KRT80, ENOPH1, TYRO3, TAF5, HASPIN, CENPN, STK38L, TUBB, PSMB1, RPL30, TRAPPC13, MPV17L2, H2BC26, UBE2E1, RNF25, ECE2, H3C8, TUBA4A, B3GALNT2, YME1L1, KHDRBS3, EBNA1BP2, GOT1, BPGM, RAB23, SLC30A6, GET1, CGRRF1, IPPK, MRTO4, RPS5, TNFAIP3, KRT18, SFXN4, HSPD1, HAUS7, H2AC13, PDHA1, PGM2, AKTIP, MICB, SLC39A3, GDE1, MYO1B, SHPK, SCML2, ELP6, CFAP20, KLHL18, TTC13, ERCC8, KIF20A, NHP2, ZNF639, RPL26, EIF4A3, DNAAF2, KRT7, MRPS18C, L1CAM, ZMPSTE24, TMEM45B, H2AC6, RRP9, EXOSC7, COMMD2, KIF23, COX14, FAM89A, POLDIP2, UBE2D2, CCDC59, EIF4A1, LAPTM4B, TMEM14C, COL12A1, RPA2, OSTC, MTARC1, ZNF180, NXT1, SMU1, RPL35A, GINS1, CDC45, ZNF726, TENT5A, PRICKLE1, LYAR, TENT5B, CLP1, EDF1, CEP20, MDH1, FADD, SUB1, YWHAQ, UBA2, MYL12B, TXNDC17, SDF2, H2BC14, CHUK, MRPL21, H4C11, NUP107, NUF2, NOPCHAP1, SAXO6, SLC25A25, MEMO1, PTDSS1, ACAA2, TXNDC15, UBE2N, LLPH, EIF3B, CLMB, MRPL1, SLC7A11, PRIM1, SPDL1, RTCB, MIER3, HBS1L, HSPH1, SMC2, POGLUT2, HSBP1, ABCB10, SNRPD3, SLC35F2, ZNF669, MPC1, POP1, RFC2, ARL4D, MYCBP, SF3B5, SEPHS1, DNAJA1, BOLA3, MCUB, HLA-DRB5, SKA1, RBM45, RBM8A, PRPF31, MRPL11, COQ3, AP1S3, MATN3, THAP7, ALKBH3, SLF1, RRP1, SRI, PLEKHS1, POP4, BZW2, RPE, GON7, CCNA1, SNRPB2, EXOSC1, SRP9, RPL36, SEC11C, PIN1, AS3MT, CDH3, RASGRP1, CCT3, KARS1, NUP93, YEATS4, IFT56, BUB3, GMNN, TRAP1, AGMAT, CCNQ, PSMC1, NGDN, IMP4, DIO2, RUVBL1, SLC2A6, TPI1, GEMIN2, CASP3, THOC1, FAHD2A, POLD3, CCDC126, SARNP, SMIM3, AAGAB, SEC61B, PPAT, PIR, PAM16, ATRIP, CCT2, LSM3, RUVBL2, DTD2, MSANTD3, ETV5, TMEM191B, TMEM183A, CISD1, SAC3D1, NUP85, MCMBP, TUBB4B, CIP2A
Column: 41598_2020_68141_MOESM5_ESM.xlsx-down-Supplementary_Table_S4
Caption: Supplementary Table S4

Paper: PMC7359337 (part 3 of 3)
